Source: Rummagene, which extracts columns of genes from supplementary tables. Genes are given as human symbols even where the study used another organism, and not in the table's order.

Genes (19): AAGAB, CEACAM6, CFL2, CHD3, CUTA, CWF19L2, EMC7, IVNS1ABP, KATNAL2, LCN2, NFYA, P3H2, PFKFB4, PROCR, SCARB2, TBC1D2B, TOMM20, TPX2, TRAF2
Column: 41598_2023_Article_29558.nxml--Gene
Caption: In the proteomics analysis (Fig. 6c, Table **4**)  Proteomic analysis of HBD2-mediated protection from V8 damage in HaCaT cellsPFKFB4CEACAM6IVNS1ABPLEPREL1EMC7AAGABTPX2CHD3KATNAL2TOMM20NFYASCARB2CFL2TBC1D2BCWF19L2CUTALCN2PROCRTRAF2

Paper: PMC9908873
